Gene lists read by software from the paper's tables and supplementary files (Rummagene). Names were converted to human gene symbols, whatever the organism studied; row order is not kept.

Genes (20): ADAMTSL3, ATR, CHEK2, ELAPOR2, ENAH, ERN2, GLI2, GYPB, LRRN2, MAP3K6, MAPK15, MET, NIPBL, PCDH15, PPP1CC, PTCH1, PTK2B, RPS6KA2, RSU1, TNC
Column: cc-13-2262.pdf-12-Gene_symbol

Paper: PMC4111681
